Source: Rummagene, which extracts columns of genes from supplementary tables. Genes are given as human symbols even where the study used another organism, and not in the table's order.

Genes (6): HLA-DRB4, PTAFR, LTF, HEXIM1, ITGB3, PIK3R4
Column: nihms-1012012.nxml--Symbol
Caption: be better at reflecting the actual number of AD-related gene expressions. Tables 3 and **4**  The AD candidate genes selected by the second criterionNELL1B4GALT6TAC1USP9YCOL5A2PDC

Genes (5): COL5A2, BICD2, B4GALT6, TAC1, USP9Y
Column: nihms-1012012.nxml--Symbol_1
Caption: be better at reflecting the actual number of AD-related gene expressions. Tables 3 and **4**  The AD candidate genes selected by the second criterionNELL1B4GALT6TAC1USP9YCOL5A2PDC

Genes (9): SYT1, CDH13, MAPRE3, NUP93, ANK1, PTPRN2, RAB3B, DYRK2, GAD1
Column: nihms-1012012.nxml--Abbreviation
Caption: be better at reflecting the actual number of AD-related gene expressions. Tables 3 and **4**  The AD candidate genes selected by the second criterionNELL1B4GALT6TAC1USP9YCOL5A2PDC

Genes (9): CNR1, ELAVL2, JPH3, FAM149B1, RCHY1, BICD2, CACNB2, COL4A1, PCDH11Y
Column: nihms-1012012.nxml--Abbreviation_1
Caption: be better at reflecting the actual number of AD-related gene expressions. Tables 3 and **4**  The AD candidate genes selected by the second criterionNELL1B4GALT6TAC1USP9YCOL5A2PDC

Genes (6): B4GALT6, COL5A2, PDC, USP9Y, TAC1, NELL1
Column: nihms-1012012.nxml--Abbreviation_2
Caption: be better at reflecting the actual number of AD-related gene expressions. Tables 3 and **4**  The AD candidate genes selected by the second criterionNELL1B4GALT6TAC1USP9YCOL5A2PDC

Paper: PMC6505709
